Paper: PMC12100931
Gene lists read by software from the paper's tables and supplementary files (Rummagene). Names were converted to human gene symbols, whatever the organism studied; row order is not kept.

Column: 13046_2025_Article_3418.nxml-Table_1-Alternate_ID
Genes (41): ACTG1 ANXA11 ANXA2 ANXA3 ANXA5 CLTC COL18A1 COL4A2 ECM1 EEF1A1 FBLN2 FN1 GAPDH GNB1 H1-3 H2AC15 H4C1 HSP90AB1 HSPA1B HSPA8 HSPG2 IGSF8 ITGA3 ITGB1 LDHA LOXL4 MFGE8 MOV10 MSN MYH9 PABPC1 PDCD6IP PTGFRN RAC1 SDCBP TFRC THBS1 TINAGL1 TSG101 TUBA1B UBB

Column: 13046_2025_Article_3418.nxml-Table_2-Alternate_ID
Genes (38): ABCC1 ANXA6 ARF3 ARHGDIA BMP1 BST1 BST2 CC2D1B CD81 CD9 EFEMP1 EFEMP2 ENG HTRA1 ITGA7 LAMA3 LNPEP MYO9B NID1 OAF PADI4 PFKL PGAM1 PLCD3 PPIA PPIB PSMC6 QSOX1 RAP1B SCARB1 SNF8 SNX18 STEAP3 SUPT16H TTYH3 VPS35 VPS37B WASF2
